Paper: PMC2874262
Gene lists read by software from the paper's tables and supplementary files (Rummagene). Names were converted to human gene symbols, whatever the organism studied; row order is not kept.

Column: alzrt26.nxml--Non-ApoE_hits
Caption: led to the generation of a multitude of novel candidate genes for follow-up. Table **3**  Late-onset Alzheimer disease genome-wide association study: estimated population attributable risks of the top variantsBest gene(s)GALP-GAB2GOLPH2LRATchr14q31.212q13LMNATRPC4APPCDH11XCLUPICALMCR1
Genes (7): CR1, GAB2, PICALM, LRAT, PCDH11X, CLU, TRPC4AP

Column: alzrt26.nxml--Unnamed_1
Genes (10): CLU, GOLM1, PICALM, PCDH11X, GAB2, TRPC4AP, CR1, LMNA, GALP, LRAT
